Paper: PMC3163795
Source: Rummagene, which extracts columns of genes from supplementary tables. Genes are given as human symbols even where the study used another organism, and not in the table's order.

Column: 467_2011_Article_1871.nxml--Gene
Caption: In the past **1**  Syndromic and genetic terminologySLC12A1KCNJ1CLCNKBBSNDCASRCLCNKA + BSLC12A3KCNJ10
Genes (7): KCNJ10, KCNJ1, BSND, SLC12A3, CLCNKB, CASR, SLC12A1
